Paper: PMC6754573
Gene lists read by software from the paper's tables and supplementary files (Rummagene). Names were converted to human gene symbols, whatever the organism studied; row order is not kept.

Column: zgfazz-22-9-551.nxml--Gene
Caption: The statistical analysis of the results of GLAD=PCR assay (Figure 2 and **Table 3**)  Receiver operating characteristics of GLAD-PCR assay of selected RCGY sites (sorted by AUC values) for LC versus normal lung tissueMYF6SIX6RXRGLHX6RASSF1ATERTHOXA5EFEMP1OTX1NID2EPHA5SKOR1PAX9HOXA9RARBPanel of MYF6, SIX6, RXRG, LHX6, RASSF1A, TERT genes
Genes (15): MYF6, RASSF1, OTX1, RXRG, HOXA5, LHX6, EPHA5, SKOR1, NID2, HOXA9, SIX6, PAX9, RARB, TERT, EFEMP1
